Source: Rummagene, which extracts columns of genes from supplementary tables. Genes are given as human symbols even where the study used another organism, and not in the table's order.

Genes (178): ABCB9 ACAP1 ALDOC AP3B1 ARHGAP44 ASNS ATF5 ATP6V0A1 AURKA AURKB BIRC3 BZW2 CAMK2N1 CASP1 CBLN3 CCDC85A CCL3 CCL3L1 CCL3L3 CCL4L1 CCL4L2 CCNB1 CCNB2 CD24 CD48 CD53 CD69 CD70 CD83 CDC20 CDCA3 CDCA8 CDKN1A CENPA CENPV CHEK1 COPB1 COX7A2L CR2 CREB3L2 CSRNP1 CST3 CTCFL CTSH DBNDD1 DCTPP1 DDX10 DENND6B DIMT1 DLGAP5 DNASE2 DUSP22 DUSP5 DUT EBNA1BP2 EDEM1 EEF1B2 EGR1 FABP5 FCER1G FCRL3 FCRL5 FGR FNBP1 FNDC3A FSCN1 FYN GAS7 GLG1 GRN GSTA4 GTF3C6 H1-0 HAUS7 HCST HDGF HERPUD1 HFE HLA-A HLA-B HLA-DQA1 HLA-DRB4 HLA-E HLA-F HLA-G HSPA1B HSPA6 ICAM3 IFI27L2 IFI6 IFNAR2 IL10RB IRF7 IRF9 ISG15 ISG20 ITGB2 ITGB7 ITM2B JSRP1 KIF20A LAPTM5 LAT2 LAX1 LMTK3 LPP LTA LY96 MAP1LC3B MARCKS MCL1 MCM2 METTL1 MSMO1 MX1 MXD4 MYO1G NCF1 NOP56 NPPA ODC1 P2RX1 PBK PCK2 PFKFB4 PIM2 PLAC8 PLEK PPIH PPP1R15A PRNP PSAP PSAT1 QPRT RAB11FIP1 RASGRP3 RASSF6 RGS13 RIMS3 RNASET2 RPL15 RTN3 S100A11 SEMA4A SLC7A7 SMPDL3A SRGN STAP1 STAT1 STAT2 STAT4 STC2 STYXL1 SUSD3 TCEA1 TESC TMEM154 TNFRSF14 TP53INP1 TP63 TPP1 TRIB3 TRIP13 TRMT5 TRPM4 TSC22D3 TSPAN8 TYSND1 UBE2C UBE2H UHRF1 WARS1 WDR12 WDR74 XBP1 YIPF1 ZFP36 ZNF275
Column: oncotarget-09-29892-s002.docx-0-Target_ID
Caption: and Benjamini-Hochberg adjusted p ≤ 0.01. Using these criteria we have found 241 DEGs (**Supplementary Table 1**)

Genes (37): BST2 CD24 CD27 CD48 CD52 CD53 CD69 CD70 CD83 CR2 CTSH FCRL3 FCRL5 FGD2 HFE HLA-A HLA-B HLA-DQA1 HLA-DRB4 HLA-E HLA-F HLA-G ICAM3 IFI27L2 IFITM1 ITGB2 ITM2B LAPTM5 LAT2 LAX1 LTA MYO1G STAP1 STAT2 TNFRSF14 TRPM4 XBP1
Column: oncotarget-09-29892.nxml--Gene
Caption: Many of the DEGs identified for the Oct-**1**  DEGs involved in B-cell differentiation identified for different Oct-1 isoformsBRDG1BST2CD24CD27CD48CD52CD53CD69CD70CD83CR2CTSHFCRL3FCRL5FGD2HLA-AHLA-A29.1HLA-BHLA-DQA1HLA-DRB4HLA-EHLA-FHLA-GHLA-HICAM3IFI27L2IFITM1ITGB2ITM2BLAPTM5LAT2LAX1LTAMYO1GSTAT2TNFRSF14TRPM4XBP1

Paper: PMC6057458
